Source: Rummagene, which extracts columns of genes from supplementary tables. Genes are given as human symbols even where the study used another organism, and not in the table's order.

Genes (12): ADAMDEC1 CD27 CEMIP CLEC4G GZMA IL1B KLK7 MEFV MS4A1 PLA2G2D TMPRSS13 TNFRSF4
Column: Table_4.xlsx-top20_DEGs-G4_vs_G6

Genes (328): A2M ACSS1 AKR1A1 ALDH1A3 ALDH3B1 ALDH4A1 ARAF AZGP1 B2M BASP1 BDKRB1 BDKRB2 BID C1QA C1QB C1QC C1R C1RL C1S C2 C3 C3AR1 C4A C4BPA C5AR1 C8G C9 CALR CANX CASP1 CASP10 CASP14 CASP2 CASP3 CASP6 CASP7 CASP8 CCL2 CCL21 CCL4 CCL5 CCL8 CD101 CD109 CD14 CD163 CD180 CD19 CD1D CD1E CD2 CD200 CD200R1 CD200R1L CD207 CD209 CD22 CD226 CD244 CD247 CD248 CD27 CD274 CD276 CD28 CD2AP CD2BP2 CD300A CD300C CD300LB CD300LF CD300LG CD302 CD34 CD36 CD37 CD38 CD3D CD3E CD3G CD4 CD40 CD40LG CD46 CD47 CD48 CD5 CD52 CD53 CD55 CD58 CD59 CD5L CD6 CD63 CD68 CD69 CD7 CD72 CD74 CD79A CD79B CD80 CD83 CD84 CD86 CD8A CD8B CD9 CD93 CD96 CD99L2 CFB CFD CFH CFI CIITA CLNK CLU CMPK2 CRYGC CSF2 CTSB CTSL CTSS CXCL10 CXCL11 CXCL16 CXCL2 CXCL8 CXCL9 DNAJA1 DNASE1L1 DNASE1L3 DNASE2 EDEM1 EDEM3 EIF2AK3 F13A1 F2R F2RL2 F3 F8 FAS FASLG FCER1G FCGR3A FYN G6PD GALM GPX3 GPX4 GPX8 GRB2 GZMA GZMB HCST HEG1 HFE HIF1A HK1 HK3 HMGB1 HMGB2 HMOX1 HRAS HSP90AA1 HSP90B1 HSPA2 HSPA4 HSPA5 HSPA6 HSPA8 ICAM1 ICAM2 IFI30 IFNAR1 IFNAR2 IFNGR1 IFNGR2 IL10 IL10RA IL10RB IL12B IL12RB1 IL15 IL15RA IL16 IL17B IL17RA IL17RC IL17RD IL17REL IL18 IL18BP IL18R1 IL18RAP IL1A IL1B IL1R1 IL1R2 IL20RA IL20RB IL21R IL25 IL27 IL27RA IL2RB IL2RG IL33 IL33R IL34 IL36R IL4I1 IL4R IL6 IL6ST IL7 IL7R ITGAL ITGAM ITGB2 KLRD1 KLRK1 LAT LCK LCP2 LGMN LSP1 LYPD3 MAN1C1 MAP2K1 MAP2K2 MASP1 NBN NCF1 NCF2 NCF4 NFYA NLRP1 NLRP12 NLRP3 PDIA3 PIK3CD PLAU PLAUR PLCG2 POLR1G PPP1R15A PPP3CA PPP3CB PPP3CC PPP3R1 PRDX1 PRF1 PRKCA PRKCB PROCR PROS1 PSME1 PSME2 PTPN6 RAC1 RAC2 RAC3 RAF1 RFX5 RFXAP S100A11 S100A12 SERPINA1 SERPINB2 SERPINE1 SERPINF2 SERPING1 SH3BP2 SMC2 SMC4 SMC6 SOD2 SOD3 SYK TAP1 TAP2 TAPBP TIMMDC1 TIPE1 TIPE2 TLR1 TLR2 TLR3 TLR4 TLR6 TLR7 TLR8 TLR9 TNF TNFAIP2 TNFAIP3 TNFAIP6 TNFAIP8 TNFRSF11B TNFRSF12A TNFRSF13C TNFRSF18 TNFRSF19 TNFRSF1A TNFRSF1B TNFRSF25 TNFRSF4 TNFRSF6B TNFRSF8 TNFRSF9 TNFSF10 TNFSF11 TNFSF13B TNFSF14 TNFSF18 TNFSF4 TNFSF9 TXNDC5 TXNDC9 TYROBP VAV1 VAV2 VSIG4 VTN VWF
Column: Table_5.xlsx-Immune-related_genes-gene_name

Paper: PMC11151749
